Paper: PMC9297641 (part 85 of 92)
Source: Rummagene, which extracts columns of genes from supplementary tables. Genes are given as human symbols even where the study used another organism, and not in the table's order.

Column: 12920_2022_1306_MOESM3_ESM.xlsx-GO_gene_sets_used_in_the_GSEA-Unnamed_378
Caption: Additional file 3. GO and KEGG gene sets used in the GSEA
Genes (151): ADIPOQ, MFN2, MRPL36, CD81, TLR3, TBXA2R, EPX, G6PC3, SLIT2, NOTCH2, IARS2, STXBP2, PAQR8, CAMKK1, C1QBP, TRPC4, PDLIM1, PYCR1, EXT1, HSD17B8, UBE2L3, VEGFA, SLC12A6, ECEL1, RHBDL1, KATNAL1, AP1S1, KIF15, TBCE, TIMP2, CLTC, EIF2S2, MAD1L1, MAFB, TLR4, CDC73, ESR2, TBK1, BSG, SPP1, SLCO2A1, THRA, TRIM32, MTMR2, CEP290, SOD1, HSP90B1, VASP, FBXO31, CHSY1, EXOSC9, CEP350, GPR65, RPS20, OXSR1, C3AR1, HIP1R, MTDH, RASAL1, CD40, NOG, SPAG9, FGF23, CEP70, DDOST, DCAKD, FZD1, CD68, SPTBN4, BRSK2, UBE2B, ABHD13, USF2, SRC, TPM2, ADAMTS10, TGFB1, WNT11, STARD13, CD22, WNT10B, AP3B2, HBA1, PHGDH, SREBF1, MTHFS, RNF125, ARHGAP11A, TMSB4X, IL18RAP, RNF8, TMEM88, RPS6KA3, TRIP12, TSPO, AAAS, HMBS, SNX4, HIRA, BECN1, UCP3, NXN, ATM, H6PD, DGKZ, CTCF, CAPN2, ATP7A, DDX18, IFT88, CD1E, PARD6B, CDC20, TERT, NPM1, CHRM3, CSNK2A1, CCNE2, FGF18, HNF4A, CEP57, HLA-DPB1, SQSTM1, IL18R1, FARS2, SHMT1, MUS81, COL11A2, PALS1, SYAP1, MRPS5, NKD1, LZTS2, DOC2A, ARSB, RNASE3, CAPN1, RHOA, ERCC6, TTC5, IL2RG, STAT5B, TMEM67, VAMP2, TUBGCP2, CHRNA6, MAOA, SNX3, MGAT2, ING5, ARG1

Column: 12920_2022_1306_MOESM3_ESM.xlsx-GO_gene_sets_used_in_the_GSEA-Unnamed_379
Caption: Additional file 3. GO and KEGG gene sets used in the GSEA
Genes (150): ATN1, SRP54, MTHFR, TNFAIP3, SMO, MAPK1, NTN1, NPC1, B3GNT4, TNFAIP1, MRPL34, DYRK1B, CD151, GPR101, STXBP3, BBS7, CDC42, CRX, NEK11, PACS1, TRPC1, ALDH3A2, CASP1, TFDP1, CTBP1, ROCK2, RND2, RAB2B, SAMD1, ADIPOR2, CEP63, HLA-DPB1, JAG1, FLI1, BSN, CAPNS1, GUSB, C3AR1, FXR1, RAB11FIP3, WNT11, RAB9A, VEGFA, ERCC4, TBX18, RPS21, NDUFA10, MRPL41, CRAT, EXOSC2, GTF2E2, ZCCHC3, FOXJ1, KISS1, TIMM22, YWHAZ, CDC20, NUP85, CORO1A, NR2F2, CD9, SAMD9L, UGT2B4, VCL, PRDX2, RTN4R, NR1D1, GABRD, VPS13B, RNF8, JAM3, FZD6, GDPD5, FLNA, RP1L1, BMPR1A, RPL18, MAPKAPK5, NRP1, BFSP2, SMOC1, ALDH18A1, CLCN7, PGM1, MARCO, BBS1, FANCL, CCNA1, MAP1LC3A, SYN2, TFAM, ATCAY, CPNE6, ATG3, CASP10, ACTN4, CCNA2, LMO4, TNFSF14, UBE2E1, RPS27, NOG, CTDP1, HMGA2, UBE3B, SCRN2, GATAD2B, FREM2, PTTG1, GLT8D1, GPR35, CDKN2B, CD40LG, TRIM32, WDR1, ACSL4, HPS4, FGFRL1, SYK, IL18R1, MYOM1, ARHGEF11, DGKE, VIL1, TLR3, ACTG1, FGF17, NTNG2, CD2, KCNK17, SPTA1, VNN1, PLAA, SHMT2, ATRN, TKT, SLC30A9, KCNAB2, CAPN2, CHMP4C, RAB34, KIF14, CCDC40, TRPC5, RNASE4, UBE3A, RPL23, TLR2, STK24, CCNT2

Column: 12920_2022_1306_MOESM3_ESM.xlsx-GO_gene_sets_used_in_the_GSEA-Unnamed_380
Caption: Additional file 3. GO and KEGG gene sets used in the GSEA
Genes (144): LIN7A, GALNS, RORA, CDT1, NCK2, ROCK2, DPM1, CRX, RREB1, LRP8, MTMR4, TEC, TRPC6, PGM1, SNRPB, DYRK3, BCL7B, CAV1, USP14, RAD51C, MAOA, CAV3, CHD4, PHYH, VIL1, UCP1, SPTAN1, CCNE1, SNAP29, MRPL36, SIM1, STEEP1, ACTL6A, XPA, RPS23, SHANK3, CEP76, FZD7, GAD1, SEMA6D, SERPING1, NPHS2, CTCF, STARD3NL, TFDP2, LIAS, CLTC, ARID1A, FKRP, MRPL14, PEX10, WFS1, TNFSF13, CDC27, BBS2, NUP160, UBE2N, TLR4, DISP1, TRPC1, SORBS2, VEGFA, ADAM9, KCNAB2, DGKD, TNNT1, GP6, ATP6V0E1, SLIT2, VIM, CD36, QDPR, STX1A, ADIPOQ, KLHL13, MAP3K6, TCL1B, GNMT, ABCG1, SYTL4, CCNT1, AP3D1, UBE2L6, APLN, RNASE6, MEGF10, DOCK6, CALR, LAPTM4A, FBXO38, NR2E1, SPINK5, SCD5, WNT2B, SYP, NTN1, CCNB1, DNMT3B, CHPF, EXOC7, CAPN3, NDEL1, ALMS1, CASP3, NEK9, TCHP, TNFRSF13B, CTBP1, PSMD12, KLF5, CAT, LRP5, CKAP5, ERCC4, TNF, CDK5RAP3, BSG, SEMA7A, DGUOK, SYAP1, TFCP2, VPS33A, POLR3A, SH3PXD2B, CTDP1, UGT2B7, NLRP3, ST3GAL5, MRPL32, FGF19, MAP1B, BST1, PLCG2, CD3D, IFNGR1, TBC1D4, TTN, MAN2B1, ASCC1, ZDHHC6, IRF3, IQSEC2, HIRA, TP53

Column: 12920_2022_1306_MOESM3_ESM.xlsx-GO_gene_sets_used_in_the_GSEA-Unnamed_381
Caption: Additional file 3. GO and KEGG gene sets used in the GSEA
Genes (145): BRSK1, RAB11A, CCDC22, MEGF10, TRPM2, SHANK3, RNF125, ARL13B, WRN, SLCO2A1, MAP4K4, CASK, TP53, PPP1R15B, CACNB3, PRKACA, ECEL1, UCN, FGB, TBX15, DTNBP1, BCL10, COG1, INVS, KLF4, POLG, TNFSF18, SLC2A1, ABCD3, CAPNS1, SNRPB, SGTA, NOG, ANP32A, MRPL34, ZNF628, CCNT2, PEX1, TCN2, UGT2B17, CAPZA1, DCHS1, PLA2G6, CD3E, RNASEL, PLCH2, REV3L, TFDP1, MRPL11, PIK3CA, MRPS26, ELOVL7, TNF, TMEM14B, UNC119, SURF4, CAV2, TAL1, BCL11A, SEMA7A, COL11A1, TP53BP2, CELSR1, SBF2, SYNJ1, SPHK1, FZD8, MYH3, AMT, CDC34, WNT9A, TRAPPC4, TSPAN7, TKT, BST1, NICN1, SYPL1, MRPS22, FLNB, RAD50, SRGAP3, PLAA, PITX1, NDEL1, ALS2, HELB, CD74, ATG5, ZFYVE16, USP6, EPC1, CD34, UCP2, SAR1B, TFPI, CALM1, SYTL4, C1QA, VPS33A, KNDC1, CCNT1, KMO, RPS26, RPS24, ATP6V0A2, CCS, MAP2K2, CRIPT, MYOCD, MC1R, BCKDHA, TFR2, UBE3B, WNT1, SLC12A2, BBS4, MYOM2, RAC1, TNNT2, BTNL2, CHSY1, HSD17B4, GDF15, GALNT14, CTDP1, GPR68, DHX37, OPA3, RAD51C, WWOX, TNFSF9, MED12, CFLAR, CHRNA6, CD19, SPTB, TRPC4, DYNLL1, TRIM46, ZBED1, PKD2L1, BRSK2, SYVN1, NOTCH2, CDK4

Column: 12920_2022_1306_MOESM3_ESM.xlsx-GO_gene_sets_used_in_the_GSEA-Unnamed_382
Caption: Additional file 3. GO and KEGG gene sets used in the GSEA
Genes (143): TBC1D5, ACVR1, RSPRY1, COL1A2, AURKB, PICK1, ADIPOQ, ADNP, PEX12, HAP1, SYT5, PRKACA, TNFRSF14, SEC24D, DYRK2, PANK3, SART1, ATXN1, CD81, CCT6A, KCTD7, SGPL1, SPTBN1, MTG1, COPS2, CAPZA2, PITX1, PDXK, NEU1, C5AR1, NHERF1, LYST, USP9X, TRPC5, TBXA2R, TPR, MICAL2, SAMD9L, EPC1, RPL35, TGFB1, HOOK3, LRP5, SNX17, PEX1, ALMS1, AFF4, RPL26, SAMD9, SYK, CBX2, TGFBRAP1, SUOX, MRPL9, GALNS, RABGAP1L, CAMK2B, TRIM11, MRPL32, ATP6V1E2, CCNT2, SMARCB1, ALG12, BST2, ROCK2, TNNT3, SCGB3A1, WNT7A, KLF4, FH, ELAC2, ALOXE3, CD4, TAF15, TALDO1, PIK3C2A, TANC1, TPD52L2, IMPG2, ETV6, DNAH5, FBXO7, COLEC11, RUNX1, USP2, CDH1, RHOA, GORASP1, POLE, PRNP, RAB3A, CD3G, CACNB3, ATP7B, CDC7, TFDP2, TNFAIP3, SYNJ1, BRCA2, UXT, VEGFA, PANK2, UCP3, FZD9, TUBA1A, ATP6V1G1, PYGO2, TG, CAPS, HMGA2, WNT2, TNF, MAP2K2, ZSWIM6, RFWD3, ALG13, MRPS24, NR1H2, KLF7, REG4, CASP10, MAN2B1, RBX1, ALG2, COL1A1, IL2RG, HOMER2, DOCK7, SYNJ2, HCN1, DBF4B, NCOA1, SHANK3, IFT81, RPS25, RBM8A, DHDDS, FOXH1, UTY, HDAC3, XPA, TNKS, CD36

Column: 12920_2022_1306_MOESM3_ESM.xlsx-GO_gene_sets_used_in_the_GSEA-Unnamed_383
Caption: Additional file 3. GO and KEGG gene sets used in the GSEA
Genes (138): STAR, VEGFA, MRPL1, DAZAP2, XPA, SPTBN2, SLC13A2, SLC25A12, USP27X, CEP164, TP53, TNXB, SPRY4, TNFRSF4, NOG, PPP1R9B, MYD88, CEP290, LATS1, IQSEC2, ORMDL3, VDAC1, TGFB1I1, TNKS2, PRC1, ABCC9, EDNRB, VPS33A, CASP8, GTPBP3, NKD1, PSMF1, SCEL, ERCC8, VAMP2, VANGL1, DNAJA3, FANCG, ONECUT2, MRPL11, ATG5, CREB3L1, SLC35A2, DYSF, GDF3, ADAM17, TMCO1, TMTC3, HBA1, UXS1, NXN, DTNBP1, USP10, GJB3, DHTKD1, C1QB, KRAS, FZD5, SH2B1, RIPK2, RPS26, KNDC1, DLGAP2, REEP1, BECN1, MAPKAPK2, UBE2T, NRAS, SPHK1, NPFF, NR2E1, ARID1B, RABGGTA, TNFRSF1A, CADPS, VEGFB, HIRA, ASAH1, HEXB, ITM2C, UGCG, CIDEC, KREMEN1, MAPK8IP1, UMPS, RREB1, PLAA, RPS3, STX7, PIGN, AKR1C3, ARHGAP25, CCR2, AXIN1, MAFB, TRPC6, LACRT, SYNE1, FGFRL1, CALR, HIP1R, MRPS15, CDK5R1, CUL4A, KLF1, CD40, FCGR2C, ITK, CTR9, RNF8, GPR101, CCT3, SNX17, TBX3, SCARB1, KRIT1, COL1A1, CAV1, OSBPL2, TPI1, WNT3, SIM1, XPNPEP1, PACS2, GAL3ST4, SLIT2, SEH1L, GFI1B, BCKDHB, ABHD5, GABRD, WNT7B, IL33R, LZTS2, TRIP13, KCNAB2, SGCE, TGFB3

Column: 12920_2022_1306_MOESM3_ESM.xlsx-GO_gene_sets_used_in_the_GSEA-Unnamed_384
Caption: Additional file 3. GO and KEGG gene sets used in the GSEA
Genes (139): CARD11, SLC25A12, USF1, TGDS, FGFRL1, LPIN2, IFT140, RBM10, ALKBH1, TMEFF1, POLR1D, UNC119, IFT20, CDYL, VPS26A, ADARB1, CALN1, DERL3, CAB39L, PUS3, HKDC1, ENTPD1, RPL14, ANAPC1, NDUFS8, SYK, CEP63, CDC42BPA, DLG3, TPR, CNOT1, RPL26, MRPL9, TSPO, CAV3, CDC42, DNAJC13, CDC6, NPM1, TNFRSF1B, ANTXR2, PLEKHM1, SMARCA4, SLC44A4, TAAR8, CD1D, HOOK3, CD36, TCF7L2, TGFBR1, NHERF1, TMEM67, CASP8AP2, KRAS, CAPZB, SLC25A4, SLC39A4, ITGB1BP1, ZNF142, WNT7A, CACNA1I, SAMD9, XBP1, PUM1, TSC2, SLC4A1, CACNA2D2, PDE6G, RPL35, UMOD, CASP2, USP8, IRF2BP2, TLR4, MTA1, RPS29, IL2RG, ANTXR1, SCARB1, WNT6, GALNT12, DPM2, BDNF, CCDC40, TP53INP1, MSC, THRA, COG1, C1QC, GRIN2A, FGF19, ACADS, CD4, CDC23, TNF, HMOX1, GDF5, UNC5C, WNT10B, BMP2, APLN, FOXH1, ULK1, ACSL4, ZBTB16, MAPK8IP3, NPFF, ACD, LRFN4, TUBB2B, PEX12, COL9A1, RDH5, BDKRB2, TRPM2, HAVCR2, ATP6V0D1, SRC, SF3A2, MTMR2, KREMEN2, MPL, TAC3, LPIN1, RABGGTB, SLC25A27, RPS27, TPM1, PLA2G4C, YES1, MRPS11, CNTN2, FADD, CUL3, KPTN, PIAS2, VRK1, TRIP12, CBFB

Column: 12920_2022_1306_MOESM3_ESM.xlsx-GO_gene_sets_used_in_the_GSEA-Unnamed_385
Caption: Additional file 3. GO and KEGG gene sets used in the GSEA
Genes (137): DNAJA3, SLC39A13, NLGN3, EEA1, AHSG, PER2, ADAMTS1, LRP1, RIOK3, CACNA1H, TNR, PLCG2, MTHFR, NXN, POLR1A, ARSB, SCARB1, AP1G2, ABCB11, USP8, TLR2, TRIP4, PDLIM7, SCO2, NAB2, TSC1, ACVR1, PPP1R14A, RRM1, CAMK2G, CRB1, PPM1D, EXT1, HDAC9, CUL2, C1QBP, KIAA0319, ADAM17, BTG1, PYGO2, HBA1, WNT11, TAOK2, NUP37, WNT1, CDC73, UPK3A, CDT1, PHLDA2, LRBA, ALOXE3, C5AR1, PRSS12, WNT7A, ACTL6B, BRSK1, BCORL1, SLC4A8, PLOD3, CD5, NDUFS2, SF3B1, CD2, SNAP29, CD40, DPP9, GPAA1, KLF7, ISCA1, NUP214, MAP3K12, MRPL44, CDC25A, BAZ1B, PPCS, C1R, NR1H4, MAFB, B4GALT7, UBE2T, AXIN2, BECN1, SMC3, MAP4K3, COG1, SMAD4, TGFBR2, FLII, HRK, SMAD3, SLC10A7, SMOC1, CCNE2, TPM2, MAD1L1, KLF4, TNFRSF18, YEATS4, ACTR8, AKR1C3, SRF, MEF2C, TGFB1, TFR2, AMT, MRPS9, PIGY, CLDN1, SYT15, ATG5, MAP1LC3A, CDK5RAP3, CDK5R1, SOX13, TWIST1, ZNF174, PEX10, KCNQ1, LRFN3, FANCB, FZD1, RPL31, ARHGAP12, SLC5A3, TAS1R3, RAD51C, SBF1, FAM20C, MRPL1, YWHAE, RPS27A, TOP2A, SLC9A7, ATXN1, IRAK4, TSG101, RUNX1

Column: 12920_2022_1306_MOESM3_ESM.xlsx-GO_gene_sets_used_in_the_GSEA-Unnamed_386
Caption: Additional file 3. GO and KEGG gene sets used in the GSEA
Genes (136): MED25, CD6, LRRK1, TCF4, STXBP1, PCDH19, HMGA2, BAG4, NLRP1, BAIAP3, SPIRE2, ADIPOQ, SNAP29, SSBP1, WNK1, BECN1, PARN, SEMA5A, CD9, CEP70, CDS2, PAFAH1B1, USP27X, DYNLL1, CD40LG, PCSK7, KPTN, ALG9, NOL6, ERBB3, LZTR1, DPM1, TRIM41, POF1B, NTN1, UPF3B, SLC4A8, LATS1, RARB, SH3BP5, RDH5, MYOT, SPTLC2, NEB, UNC5C, THBS1, TNFSF10, MRPS6, TP53, TLE1, CELSR1, MAP3K12, RRM2, RPS28, TRIM5, TCN1, MED12, CDC25C, RGPD2, BRPF1, CCR2, WNT10B, FLAD1, EXO1, CCL5, CACNA1D, USP8, SCO2, STX11, PEX6, WDR26, BRSK1, PNKP, CLPX, PDCD5, RECQL5, TSC2, TP53BP1, CACNA2D4, SLC35A2, FOXC1, CD3D, SPAST, SLC28A1, BCORL1, PPM1D, BMPR1A, NDUFS1, ACTN2, MMP9, THBD, TUBB6, ALDH1A2, ALG12, ACTA2, STAC3, WNT7B, TEK, HIRA, TASP1, PARP9, CASP3, TRPV1, ELOVL6, CD84, INVS, TLR4, FGF9, GDF3, PTPRO, TMEM63A, CUL1, CCDC8, NCALD, RPL26, ADAM15, CAPZB, RPL31, IL17RC, SPOCD1, TRIM24, FANCA, CHRNA6, OR1A1, BSND, TPM3, WNK3, PACS2, WASL, ASAH1, RAD51C, WT1, RNF40, LEP, TERT, FZD7

Column: 12920_2022_1306_MOESM3_ESM.xlsx-GO_gene_sets_used_in_the_GSEA-Unnamed_387
Caption: Additional file 3. GO and KEGG gene sets used in the GSEA
Genes (136): RSAD2, CHD1L, CD247, ACVR1, PUS3, MTMR1, PCCA, STXBP1, TPM4, RIPK1, UBA52, BMP2, GAD1, MID1, PLA2G10, KIF2B, PRDM6, TMF1, ATG5, SMARCA4, TBL1XR1, SLC1A4, PIGT, CDC7, USP7, NUMB, NCF1, SH2D2A, MSH2, FH, RND2, NTNG2, ACTN2, DCC, UBE3A, RGR, HIRA, MYOCD, OR1G1, THBS1, CDAN1, TRPV4, DVL3, CHMP4C, TSG101, PRSS12, CDK5R1, ZFP36, KIF3B, CUL5, BTK, EIF2S2, RPS17, ALG13, PEX6, UGDH, CUL3, TERT, SMC3, GNRH1, INA, PLAG1, RPS29, USP8, BAP1, HYLS1, CXCL14, CTR9, IRS2, PANK3, PYGL, PIK3C2A, EPM2AIP1, RPS24, FXR2, MCM4, UPF3A, MASTL, FOXQ1, WNT11, HPS4, ZNF703, CD44, MAP1B, TUBB2B, THBS4, RAB11A, AURKA, NEK1, RGN, MIXL1, GRWD1, SYT8, TP53BP2, LMOD3, VPS4B, LGALS12, COASY, KMO, C1S, CAPN13, SKI, POP1, WT1, CACNB3, ARX, MRPS34, ABHD4, VNN1, NUP107, SLC10A7, WFS1, SLC24A1, DNAJC19, PPP3CA, MYH9, SCD, CFLAR, USP44, CFB, TYROBP, SESN2, SYAP1, FZD1, NDUFA9, MRPS5, RPH3AL, HTR2A, TTC5, MEFV, TLE2, RAD51C, ALDH5A1, RBM8A, FBLN5, HTRA2

Column: 12920_2022_1306_MOESM3_ESM.xlsx-GO_gene_sets_used_in_the_GSEA-Unnamed_388
Caption: Additional file 3. GO and KEGG gene sets used in the GSEA
Genes (133): ROCK2, NOLC1, NRP1, FAM53B, BMPR1A, SDHA, XBP1, THOC2, POP1, HK1, ACTR8, NF1, ITK, RBM4B, CAV1, POU3F4, SNAP25, FOXP3, CDC5L, PDHX, PSMF1, RRAS2, VAMP8, C2, HNMT, TYROBP, FZD9, IMPG2, BDNF, PRDX1, TMSB4X, PIGT, ISG15, SPHK1, CD86, PLEKHM1, SNRPA, TSPO, SPARCL1, UGP2, RET, DCAKD, CCNB2, PPP1R9B, UMOD, MYH3, TASP1, TMEM59, OSGEP, DYNLT1, INVS, CD40, ACVR1B, SOD1, GP9, CSPP1, IRS2, DDX18, OTX2, MRPL41, TM2D1, NPHS2, TTC7A, LATS1, SCRT2, CD3E, PEX19, TRIM63, COL6A2, POLA1, SNRPN, COPS2, CAMK1, CAMK2G, LRP5, PPCS, CAPNS2, HSD17B8, OTUB2, HESX1, YWHAE, MTMR2, IFT140, NDEL1, ARHGAP24, PEX1, HSP90B1, BRSK1, HIP1R, KIF2B, CRLF1, SLC16A3, GNA14, TIAM1, ICOS, KCNAB3, UBB, KALRN, CXCR4, NHERF1, GPRASP3, VPS4B, FLT4, MTA2, FAM50A, WNT2B, SMTN, CCNB1, STARD13, NR2F2, DPM1, CALM3, MDM2, FZD3, PFN1, CDKL5, NT5C2, ODC1, MANBA, RGS16, FAT4, TLE3, LMBRD1, UCN, AP3B1, NXN, SET, TCN2, DUSP21, MMP2, ADAM9, TPD52L1, HOOK3

Column: 12920_2022_1306_MOESM3_ESM.xlsx-GO_gene_sets_used_in_the_GSEA-Unnamed_389
Caption: Additional file 3. GO and KEGG gene sets used in the GSEA
Genes (128): C3, NTRK1, LZTR1, MCHR2, TIMP1, IL18RAP, MTDH, SUCLA2, TRPV1, CCNA2, CD44, TNF, ATP6V1A, CACNA1A, MMP2, MORF4L2, ANXA9, TLE4, BAG3, MRPL40, RAB3D, SKI, MYLK2, LHPP, DHDDS, NPC1, PAX8, SGCE, DGCR2, MOCS2, SETMAR, ADIPOR2, BRIP1, CENPM, C1QBP, GPR35, KREMEN1, RIN2, FGF3, RFWD3, WT1, CAMK2D, PANK2, CD8A, SPATA7, BRAF, CD3E, ADIPOQ, RAD21, CDK5R1, TGFB1, MRPL45, RPS20, RPS17, CCNB2, BCL10, RAB11B, MIDN, VGLL4, TBC1D4, MAP4K4, PSRC1, PRSS12, SNRPA1, UBC, RPS24, CD86, UXS1, PSTPIP1, IQGAP1, SNX3, CDH23, PLOD3, IGSF8, SLCO2A1, GRK1, MAP2K2, PRRT1, TSC1, UROS, SIL1, YWHAG, AAAS, TLE6, DLG3, SPTBN1, STK11, VDAC1, RAD51C, GFI1B, CCNE2, GJB3, ATP6V0D1, CACNG1, CD59, MRPS34, IFT140, UMOD, SLC33A1, VANGL2, MADD, ASAH1, ARHGDIA, ALDH7A1, RREB1, AKAP12, MECP2, CUL4A, USF1, MAPK8IP1, TRAF2, GYG1, RAB11A, SDHB, TIMP2, PIK3C2A, PTEN, DPM2, CPA5, CD3G, SNX4, CREB3L1, DICER1, ZNF276, SRA1, ZNF148, HMGA2, PLEKHN1

Column: 12920_2022_1306_MOESM3_ESM.xlsx-GO_gene_sets_used_in_the_GSEA-Unnamed_390
Caption: Additional file 3. GO and KEGG gene sets used in the GSEA
Genes (133): CAV1, POLDIP3, BSN, TMF1, CD151, FADD, FMNL3, ZNF408, SMARCB1, MMP21, PPM1F, SPTBN2, ATN1, RPS6KA3, IQGAP1, CLCN5, BCL6, RLBP1, CDC6, EI24, CTDP1, HLA-DQA1, AGL, WAC, ACOT1, DEDD, TTN, CA9, PRDX1, CDKL5, SCD5, CNTNAP1, TLR2, SRY, CAMK2B, PRPF3, EXOC8, MYOD1, GRPEL1, MEN1, TMSB4X, TGFBI, CD14, MDC1, SCYL1, NRP1, UBE2D1, GANAB, TRAF2, MAPKAPK5, INPP4B, BLVRA, IDH1, TP53, GDF15, AP2S1, WFS1, TASP1, ECEL1, GCDH, NAGA, IL1RAPL1, SNRPB, SDHC, CD3D, GFM2, CXCR4, TRIP4, SYNJ1, VDR, ROCK2, OFD1, ORMDL3, MRPL38, CDT1, BBS7, TRAF6, VGF, SNTA1, PRRT2, MFHAS1, SLC2A1, SRP9, STXBP1, LTBP4, RPL13, CEP290, EIF2B5, CDADC1, CD4, AP3D1, CD6, IQSEC2, ECHDC3, CLTC, RCBTB1, CALM1, LMOD3, C1QBP, DLGAP2, CASP2, ANKRD27, USP34, PLOD3, ZC3H8, YWHAH, PITPNM1, TMEM38A, ADAM9, LRSAM1, MYOM1, PREPL, SLC30A1, KISS1R, DEK, CELSR1, DVL3, WNK1, MKKS, CCNB1, FANCG, FBLN5, KLF4, USP7, CUL3, BRSK2, TMEM59, CRB2, CACNA2D2, LMNB2, ITCH, BRIP1, POLG

Column: 12920_2022_1306_MOESM3_ESM.xlsx-GO_gene_sets_used_in_the_GSEA-Unnamed_391
Caption: Additional file 3. GO and KEGG gene sets used in the GSEA
Genes (132): TRPV1, SLC38A5, IFT54, TNFSF18, SRP14, CDK5, BAG5, MFN2, CTNND1, RPS27, DMD, CCNK, WDR19, TNFAIP6, CD47, LUZP1, VHL, ACSBG2, JRK, PCCB, TPRKB, NUP37, SLC30A2, YWHAE, ADAM9, RERE, TP53, CASP3, TLN1, GGH, GTF3C5, CUL1, SNTB1, ATRX, PSMD6, FOXP1, ARL3, LOXL3, KLHL22, CD74, KIF23, MRPL36, NYX, EXOSC9, PHGDH, ZNF703, SPHK1, TNFRSF14, CD3E, ACVR1, HMGN3, SIX3, SYT3, NAPSA, TNR, KCNAB2, ITGB1BP1, CNTN2, ACVR2A, NUP85, PTEN, DYRK3, RASA1, CDK5R1, EED, CALCA, CD8A, CDK10, RDH12, ILDR1, TP53BP2, SDHD, CD14, IL2RG, RPL23, BSG, SMOC1, NEK9, SDCCAG8, FOXH1, DNM2, MSH2, TWIST2, TGFBR1, UBE2D2, TCHP, HAP1, GPR174, ATP6V1G1, CUBN, UBE2T, SRA1, CENPO, SETMAR, MICAL2, RPL18, LTV1, NCK2, ZFP36, CD40, SOCS2, CD19, BBS7, AQR, IL7, SNRPB2, TRIO, TRAF6, PRKRA, POP1, TMCO1, STXBP1, UNC119, GDF5, MYH3, MAN2B1, SLCO2A1, NR1H4, FEZ1, WDR77, BLVRB, KCNK6, SYT7, IMPG2, TMEM14B, MRPS34, ELOVL7, CAPZA1, GMPS, SMAD4, TUBG1, ERCC6

Column: 12920_2022_1306_MOESM3_ESM.xlsx-GO_gene_sets_used_in_the_GSEA-Unnamed_392
Caption: Additional file 3. GO and KEGG gene sets used in the GSEA
Genes (128): FANCA, THOC2, UBE2D3, ZBED2, SRP19, L3MBTL2, PSAT1, CAST, SYNJ1, CAPN3, C3AR1, TMEM67, WDR1, SERF1B, SPTBN4, GPR101, CD79B, WNT7A, MBD2, ARF1, CCKAR, GPR65, MYOCD, KCNAB2, REV3L, MED12, CASP10, TM9SF2, KLF4, CFLAR, SNRPC, PANK2, LIPK, ST8SIA4, ABCC6, IFT81, CDYL, CDC16, IKBKG, SNPH, PROK2, FAT4, KBTBD8, PARS2, SCD5, ERBB3, CA2, ATCAY, HIP1R, MTMR6, BECN1, IQSEC2, CDC73, IL6, CDC7, CD83, MKNK1, SEMA3E, TPR, CD40LG, CDC42, GSTO1, PPCS, GPR55, CAPNS2, RAB33B, CD3G, HK1, PTTG1, SUPV3L1, NEU1, SYP, NOTCH2, UBE2T, UQCRB, ATP6V1F, SNTB2, STK24, ADIPOQ, WDR19, VIP, HGS, DERL3, VPS4B, DUS1L, CDC5L, CD84, MRPL34, ALDH8A1, OXCT1, GUCA1B, SAMD9, ADAMTS4, RERE, BGN, TGFBR2, ALG12, GPRASP3, IL33, BUB1B, CITED2, PHLDA2, CXXC4, TLR4, GMFG, LEMD3, VPS26A, SEH1L, SEMA7A, SLC29A3, CD63, SOCS3, IMPG2, RIPK2, CRLF1, KIF22, TNFRSF1B, RPS26, MRPL43, TP53BP1, CACNA1H, AFAP1L2, DDR1, CABLES1, NF1, SLC30A3, DNAH8, HIRA

Column: 12920_2022_1306_MOESM3_ESM.xlsx-GO_gene_sets_used_in_the_GSEA-Unnamed_393
Caption: Additional file 3. GO and KEGG gene sets used in the GSEA
Genes (128): RP1L1, DST, TYROBP, CASK, ATCAY, IFT20, GAS7, CCKAR, ATP6V1A, SAMD9, TRIM2, ACTG1, DIXDC1, FEZ2, ECEL1, ALKBH1, PAX8, SPHK1, DALRD3, CD19, PEA15, TCL1B, RPL26, SDHB, TRMT1, SYAP1, WNT10A, ADM2, LRIG2, MAP1LC3A, MAFB, FXR1, CD151, SRP54, PACS2, ROM1, CACNA2D4, COL14A1, UBE2L3, SNRPD1, BTRC, LGR5, TBX19, ARSB, TP53BP2, NUP160, GNPTAB, DOCK7, MEGF10, NRAS, CD3G, QKI, MS4A1, SLC30A4, DCLRE1C, CACNA1A, POMT1, GABRD, ACTG2, IPO4, RPS24, OFD1, DCLRE1A, ALAS2, PHOX2B, PPP1R9B, RAE1, SART1, BRSK1, MRPL32, C4A, GFI1B, CD247, CASQ1, ELOVL3, RBX1, RPGR, ISG15, SYNJ2, EIF2AK3, YWHAG, ELOVL7, VPS11, NXN, ADAMTS1, TCF4, PITX1, CAV1, BRIP1, MAD1L1, CNTN2, FAT4, BAP1, PUM1, MTMR14, HDAC9, CLOCK, SLC10A7, TRIP4, FZD1, LZTR1, TGFBR3, C3, CCNB1, SLC12A6, CHMP7, NDUFB11, PIWIL1, EVC2, PHGDH, KISS1, TBX22, PRDX1, MTDH, TRIO, PGAP1, BCL10, MID2, NMNAT1, WNT10B, RBM39, RABEP1, COL7A1, RIMS2, ANAPC1, ACAT1, BRWD3, ORMDL3

Column: 12920_2022_1306_MOESM3_ESM.xlsx-GO_gene_sets_used_in_the_GSEA-Unnamed_394
Caption: Additional file 3. GO and KEGG gene sets used in the GSEA
Genes (124): SKIC2, CASP2, MTSS1, KIF2B, ACTN4, THBS1, UXS1, CD74, SERPING1, C3AR1, PANK2, ZSWIM6, WASL, COX5A, VASP, CAV1, PDCD5, FEZ1, HDAC4, SKIC8, NCOR2, ZFYVE16, CD83, CDH23, ARSB, OFD1, AP3B1, TRIP6, CHD4, LRBA, ARG1, ARHGEF2, PPP2R1A, STT3B, RAB11FIP4, ZC3H10, CLCNKB, FZD9, COG6, REPS2, SV2A, ZNF408, GDF5, TRH, FBLN5, HMGCL, TBL1XR1, RERE, NOG, DNAJA3, CDC42, SESN2, SNRPD2, BUB1B, PIGG, CDK5R1, PMPCB, CHD7, PLAA, HYAL2, ROCK2, CPNE3, NTNG2, NDUFS8, CHSY1, MRPL11, FBF1, DVL1, ALDH5A1, YWHAH, BRIP1, DPM1, WWOX, TRIP13, C4BPA, NDUFB3, DDX54, SLC30A1, CEP290, UBA52, DOCK5, ERCC3, FOXJ1, DCLRE1C, BGN, DCC, PIGT, SPAG4, CD22, LMOD3, CRIPT, CXCR4, KCNAB3, LYZ, CACNB3, TBX18, PPM1F, BLVRA, TRPM2, GPR101, POLR1A, USP3, CCKAR, PIAS2, FOXP1, ALG12, WNT11, MED12, KRTAP9-4, STK16, RASA2, B3GNT4, DYSF, YWHAB, USP8, APLN, RPL18, SLC1A4, BRAF, ATG5, ADPGK, DYNLT1, POF1B, RP2

Column: 12920_2022_1306_MOESM3_ESM.xlsx-GO_gene_sets_used_in_the_GSEA-Unnamed_395
Caption: Additional file 3. GO and KEGG gene sets used in the GSEA
Genes (127): RPGR, KRTAP4-3, ZNF703, ADIPOR2, YWHAE, SAMD9L, CD163, UPF3B, MTMR3, SGPL1, PEX1, ITK, FBN3, GLB1L, ABCA3, PER2, PPP1R9B, MAD1L1, USP8, SUV39H2, MYOT, NOTCH2, PDE6G, MRPL9, TIAM1, ZW10, VBP1, CCNA2, TRPC1, SLC25A4, ITGB1BP1, HMOX1, CD151, MED12, HOMER3, SGSH, CGB7, EMD, HORMAD1, TRADD, PGLYRP1, STAR, TRPM2, MS4A1, TBCE, EFTUD2, RSAD2, CD5, SAMD9, TNF, RPUSD4, NAV3, PIGZ, BLVRB, UGP2, CD38, SPHK1, FZD5, TSC2, CD80, CACNA1A, SLC30A2, KIAA0753, HDAC4, IL1RAPL1, POMT2, CAV3, KLHL22, HM13, WNT9A, MAPK8IP1, NPEPPS, CFTR, CALM1, CD3E, CD1D, KCTD7, C4BPB, PORCN, HIRA, CLEC7A, PSMD6, GDF15, SNRPD3, RBX1, NDUFS1, HYLS1, LEP, ACVR2A, RTN4IP1, MYH3, RIPK1, RBM8A, ARHGEF10, UBB, AK2, LHX4, UBE3B, COLEC11, THBS4, SPARC, REV3L, CASP8, SFXN1, GNB4, PMPCA, SOCS5, ASCC1, TNKS2, MKKS, SRP68, PARN, ARL13B, ITCH, PTGES2, ATP6V1A, BCORL1, TANC1, CCM2, ZNF341, DEPDC5, ACVR1B, PPFIA3, CXCR4, UCK1, CD81, EIF2AK3

Column: 12920_2022_1306_MOESM3_ESM.xlsx-GO_gene_sets_used_in_the_GSEA-Unnamed_396
Caption: Additional file 3. GO and KEGG gene sets used in the GSEA
Genes (124): ZBTB16, PPP1CB, CAMK2B, ECHDC3, SNRPE, COL9A2, MTX2, BBS9, PNKP, TRPC6, TNFAIP3, MRPL1, BUB3, RAD51C, CD86, ALMS1, ZFYVE19, KRTAP3-3, F2RL3, CFB, RUNX1, UBE2T, LMBRD1, CD28, TMEM59, NPFF, WNT5B, MTMR2, CAMTA1, ZC3H12A, PISD, TBC1D5, BRPF1, SPRR1A, USP30, SPOCK2, UXT, SLC30A3, CDC42, BCL11B, PARP9, TBX22, CPNE1, CTBP1, UPF3A, NDUFS4, HKDC1, KALRN, USP26, CACNA1B, CACNA1I, RANBP2, IQCB1, CD6, IFT74, MED12, CDYL, HOMER2, TNIK, GTF2IRD1, PPP1R15B, RASSF2, ENTPD1, LACRT, KCNK6, TUBB3, TLN2, EHMT1, UBC, NR2E1, ARMC10, IL6, PIGN, OPA1, C5, TTR, HMOX1, MASP1, FCHSD1, KLF4, MAP2K2, TMEM38A, CAV1, ERCC6, PIK3C2A, DOC2B, MDM4, DCLRE1B, PPP1R3B, NOLC1, SRP72, CXCL14, COL1A1, OPN1SW, ADIPOQ, USP9Y, TWIST1, DOCK7, VIL1, BRIP1, YWHAG, TAOK2, IRX3, GMNN, CHRM3, CD2, RIPK2, EDEM3, LATS1, UGP2, ABHD5, GNPTAB, BRWD3, TOX, TIE1, SEMA7A, N4BP1, CD4, ROCK2, ALDH8A1, TNFRSF25, WDR1, ULK2, WT1

Column: 12920_2022_1306_MOESM3_ESM.xlsx-GO_gene_sets_used_in_the_GSEA-Unnamed_397
Caption: Additional file 3. GO and KEGG gene sets used in the GSEA
Genes (117): MTM1, DENR, CD6, NDUFS1, CALM2, DOC2A, CTDP1, CHD4, SYCE1, AURKB, LPIN3, PREPL, LMBRD1, TBC1D5, ASAH1, USP44, PACS2, TSG101, MED12, IRX1, MYLK2, COASY, RPS6KA4, PPM1D, SNRPF, SLIT2, KLF4, CACNA1E, NEK11, EXTL3, SNAP29, RIMS3, PINK1, RIPK1, CD36, CACNA1H, CLCN7, NF1, PDLIM7, RIOK3, CLDN1, UCP2, OSGEP, LY86, PACS1, CD3E, RPL38, CACNA2D2, SLC25A23, CCNB2, NUP155, CEP63, FREM2, UNC5C, PDE4DIP, CDADC1, RUNX1T1, IQSEC1, TNR, RREB1, RAD51C, GAL3ST4, NTRK1, PICK1, AP3B1, TGIF1, SSR1, MAGEL2, ZBTB16, ARID1B, ACBD6, SETDB1, SLC30A4, TLR3, SMARCA4, PDE6G, SEMA6B, ENC1, ITGB4, LSM10, GALT, FBF1, CD53, VANGL1, CCRL2, SYAP1, CCNB1, SCNN1A, LIPC, SLC11A1, PHACTR2, GABRD, C5AR1, WAC, NCOA4, CTBP1, SPRR1B, CITED2, BLTP1, CPNE6, NUP214, COL4A4, MICAL1, CPNE1, MUC5B, AP3B2, YWHAH, BRSK2, UBE2I, SLC4A7, VIM, JAM3, INS, ATP7A, DAZAP2, QKI, CD28

Column: 12920_2022_1306_MOESM3_ESM.xlsx-GO_gene_sets_used_in_the_GSEA-Unnamed_398
Caption: Additional file 3. GO and KEGG gene sets used in the GSEA
Genes (121): KYNU, TBC1D23, CHD7, GKAP1, DEGS1, VAV1, CACNA1H, YWHAZ, CEP135, TRIM8, NT5DC2, MRPL44, ACVR2A, RUNX3, PEX12, SUMO1, LAMA1, BDKRB1, FAM111B, NPHS2, ATG5, MSR1, SPRR3, RPS27, STX8, ESPL1, XPR1, TOMM20, HSD3B7, CNOT12, OXSR1, NDUFS3, TRIM41, NUP85, RAB33B, CHD4, HAP1, ITGB1BP1, ZMYND11, LAS1L, SMARCB1, PIP5K1A, CENPE, CIITA, SPP1, ERLIN2, SLC39A7, MMP2, CRB1, TPM1, C5AR1, CDC42, PLA2G12B, ACTA2, DYNLL1, BAIAP3, SLC4A8, CRADD, CD80, ARL13B, USP3, WAS, FXR2, DYRK4, DYRK3, NTRK1, CLIC2, SCNN1B, PICK1, ACTG1, SEMA5A, CACNB3, ROCK2, SLC30A1, FAT4, CARD11, PDHX, SNX17, TTC12, NF1, PLAG1, HDAC11, BSND, RIMS2, SHANK3, TTN, CALM3, LTBP4, CCR2, RNF146, IL33R, BMP2, ZBTB17, CDC6, CAV1, TUBGCP6, SLC44A4, MAPKAPK2, RAF1, MAPKAPK5, PCGF6, RASSF2, POMGNT1, GNS, MORF4L2, MAP2K2, ATRX, MYOCD, SSR2, CNP, CD8A, RPS29, AP3B1, SNRPG, CAV2, SYAP1, ABCA4, ARID1B, TRIP4, PTTG1, TOP2B

Column: 12920_2022_1306_MOESM3_ESM.xlsx-GO_gene_sets_used_in_the_GSEA-Unnamed_399
Caption: Additional file 3. GO and KEGG gene sets used in the GSEA
Genes (121): JMJD4, CHMP4C, EMD, BBS4, RPL18, CD86, MRPL44, BRSK1, HIP1R, NR2E1, ACTR5, CYP27A1, DOT1L, SPATA7, SPTA1, QRSL1, CBL, TIMELESS, SPARCL1, CXCR4, CD4, HDAC4, SMOC1, CALB1, PCYT1B, MED12, SMAD4, QKI, SYT3, USP32, TRIP13, RAD51C, GNA14, HRK, ACSBG2, PLCG2, VAV2, NR1H2, MYH9, SCN9A, MAPRE2, GABRD, WDR1, ATP1A1, ATP6V1G1, SNRPN, KEAP1, VCP, CHRM3, SPAG9, BRCA2, SNRPB, CDC14B, WIPF1, CBFB, WNK1, SLC39A4, C6, CD1D, FOXH1, CAMK2D, MID1, DOK2, PDHX, HMGN3, DDR1, VASP, LRP8, CRIPT, HDAC9, CAMK1, MKNK1, PTTG1IP, FGF23, EXOSC9, NF1, SEMA4A, EXT1, SSR3, NPEPPS, TYROBP, LINS1, COL18A1, TRPC6, PSAP, CDK5R2, NFS1, ECE2, ALMS1, SYNE2, TRIM24, KCNH6, CROCC, CD36, CCR2, NHERF1, CFB, SRD5A1, VAMP8, CD9, ATP7B, NOLC1, DNAH17, KIF14, TAAR2, DNAJC6, MVP, TRIO, COX6B1, COG1, ACSS1, PEX12, APBA3, CALM1, CACNA2D2, CAV3, SIM1, PRKACG, AXIN1, TUBB3, FZD3

Column: 12920_2022_1306_MOESM3_ESM.xlsx-GO_gene_sets_used_in_the_GSEA-Unnamed_400
Caption: Additional file 3. GO and KEGG gene sets used in the GSEA
Genes (119): GALNT2, BRD3, CACNB3, NDUFS8, CLDN5, CHD4, TPST2, C4BPB, CD5, SCN10A, FREM2, WNT10B, DYNLL1, ATXN1, NUMBL, ADAMTS17, CLIP2, CALR, GNPAT, NR1D1, SPTAN1, NCF1, AKR1D1, BRSK1, DCUN1D5, CALB2, AXIN2, RAB11A, REPS1, USF1, CAMK2G, RPS6KA3, BRCA1, UPF3B, TMEM38A, NRAS, CD81, RB1CC1, PYGO2, TMEM63A, WNT5B, CEP135, MPPE1, KIF15, SCARB1, BTG2, CD4, STAC, KNDC1, ITM2C, HOXD13, TCN2, NEXN, TERT, BSND, ECEL1, CD14, ESPL1, LAPTM5, VCL, SPATA7, GNG8, ANAPC1, OR51E2, TRPC5, PIGT, PRNP, BECN1, SAMD9L, NUP214, PTCD2, CCNK, HOMER3, HIRA, TNFSF4, SOCS1, PRPF3, MMP2, CDC25B, KALRN, SEC24D, CD3G, CUL4B, ACADSB, PNPO, SYT8, SMAD4, ADAMTS1, RNF10, EIF2AK3, BRCA2, PAPSS2, SEMA5A, TNFSF12, MITF, ZDHHC9, BBS12, UBE2D3, RAD21, ACAD10, GPR55, SSNA1, CDC14A, TMEM59, MKKS, CD8B, CAV1, RAC1, VAV1, MOGAT2, TMEM67, GAB2, TNFSF8, FCGR3A, ADAMTSL2, STAMBP, ADIPOQ, MYD88, NOG

Column: 12920_2022_1306_MOESM3_ESM.xlsx-GO_gene_sets_used_in_the_GSEA-Unnamed_401
Caption: Additional file 3. GO and KEGG gene sets used in the GSEA
Genes (113): CELSR1, NDUFA9, BMF, NOG, NDUFV1, SRP9, FRAS1, UBE2L3, CDKL1, TCF4, TBC1D4, TBPL1, APOL4, VCP, QTRT1, MAPK8IP3, SSB, IQGAP1, KLF4, SCNN1A, MTDH, SYTL4, NKD1, WNT11, TPST1, SPTB, CALB1, CDK10, DOCK6, TRIM14, TNFSF10, ACTN1, RBM8A, PKD2L1, SLC12A6, MIDN, MTM1, AAAS, KCNA1, DYNLL1, EIF2B5, SGPP1, COX6B1, EDNRB, ITGB1BP1, FZD5, ATP13A3, CCR2, PARD6G, CHD9, SLC25A23, CUL4A, PRDX1, LITAF, ARL3, ERCC3, DVL1, RBM12, TCHP, CD34, SLC7A5, MTMR9, TNFSF15, SLC23A2, USP34, USF2, KHSRP, CEP57, FANCB, CD33, FOXP3, ITM2A, CHD4, OR51E2, FZD1, TNF, BAZ1B, NRP1, RASA2, CYP4F12, CD6, PRPF3, HOMER2, ST6GALNAC5, IARS2, TRPC6, TRIP10, PBX1, PITX1, IGF2BP2, MYOD1, FBXL4, ITGBL1, BAG4, LATS1, VCAM1, PAPSS1, NDUFS1, FH, ABCA4, UBE2T, RECQL5, GNS, ALDH5A1, HDAC4, STX1A, SKI, HKDC1, CLSTN3, UPF3A, UROS, GBF1, SUCLA2

Column: 12920_2022_1306_MOESM3_ESM.xlsx-GO_gene_sets_used_in_the_GSEA-Unnamed_402
Caption: Additional file 3. GO and KEGG gene sets used in the GSEA
Genes (113): PRKACA, ACTL8, CACNA2D4, CEP63, NRP1, ELOVL3, UBTF, SYT7, CDC42, ZNF207, VEGFA, SPTLC2, PARD6B, MGAT2, CDK5R1, TNFAIP2, HAP1, LAT2, UCN, SLC25A12, ATG5, SNCA, SPCS2, G6PC3, DGAT2, TXK, MAML1, CPAMD8, ING5, CLOCK, CUL1, WDR77, FRG1, NAB2, NPM1, HUWE1, VDR, RAB11A, SYCE1, PEX19, KLRC4, MRPS34, COG6, SMOC1, MAP2K2, PRKRA, GTF2E2, IL27RA, CALCA, ADAM15, CAV2, BIN1, FRMPD4, BBS7, CEP290, ZFP36L1, SMPD1, CD22, CAV1, EDN1, CALB2, MCM8, RNF168, STXBP1, NR1D1, EPC1, MFHAS1, RPS6KA5, SLC39A7, ROCK2, SLC38A1, FZD6, GABRD, SF3B1, BAG3, PLEKHM1, LRSAM1, GNPTAB, ACOX2, MAPK8IP1, PIGN, RDH12, CTDP1, ATPAF2, TAF15, MEGF8, ACSBG2, MYOD1, NDEL1, NF1, SPTBN1, PEX12, UBB, FGFRL1, ZBTB16, LRBA, SLC23A1, YY1AP1, CD33, RAB18, CBL, FLNA, TMEM63A, CD6, SCNN1B, NUP214, RAPSN, P2RY14, COPS2, EIF2S3, PIGQ, SRP14, FADD

Column: 12920_2022_1306_MOESM3_ESM.xlsx-GO_gene_sets_used_in_the_GSEA-Unnamed_403
Caption: Additional file 3. GO and KEGG gene sets used in the GSEA
Genes (115): CLOCK, SLC12A6, NR1D1, PUM1, TYROBP, TYRO3, CEP152, SSNA1, CCT6A, BAP1, SCO2, SLC4A8, BSG, SIM1, PBX1, TNFRSF10C, NTNG2, SRP19, CTBP1, MEGF8, NR1H2, CD34, SAMHD1, BBS7, WNT10A, ZFP36L2, EDEM3, RAB11FIP3, RAF1, VEGFB, KIF3B, FKRP, SMO, SOX4, MFN2, BMP2, ACTN2, SYT8, BRMS1L, SOD1, PEX12, KCTD1, RIC3, EIF2B1, KSR1, MAPKAPK2, SMPD2, RNF125, APOLD1, NUMBL, CLDN1, CTDP1, LDB1, SCNN1D, NDUFS8, CCNK, NHERF1, CD163, SLC25A4, MTMR6, PHGDH, NAPA, SCRN1, SKIC8, APBA3, XRCC5, DNAJC6, COG3, ATP1A1, NXN, ECM1, AXIN1, XPA, PLA2G4C, CD9, G6PC3, EIF4EBP3, PPM1F, WDR1, PLCB3, PICK1, PIGT, LST1, UBE2T, SOX13, FZD7, SPTBN2, PPOX, VHL, IPO4, CDK5R1, TNFAIP3, SMARCAD1, CRAT, DNAH5, ENG, CUBN, NOG, SCARF1, PLA2G6, IARS2, CAMK2D, VAMP8, CALB1, LAPTM5, DEGS1, UBE3A, PPP1R9B, ZYX, CUL3, TBXAS1, ADAMTS1, HYI, MCEE, MKKS
